Source: Rummagene, which extracts columns of genes from supplementary tables. Genes are given as human symbols even where the study used another organism, and not in the table's order.

Genes (12): ACTR1A CAPZA1 CAPZB DCTN1 DCTN2 DCTN3 DCTN4 DCTN5 DYNC1H1 DYNC1I2 DYNC1LI1 DYNC1LI2
Column: pgen.1005574.s013.doc-0-Gene_Name
Caption: in recruitment of the latter to the basal body and accessory centriole (S3 and **S4**)  Consensus protein groups NINL interactome for EPASIS.In the first column the corresponding sub-modules are depicted, the second column indicates the Uniprot accession number, in the third column the gene names are shown and the last column indicated the reference for the module association. The assignment to the different modules was done according to literature and by interpretation of the SF-TAP and SILAC data.(DOC)  Click here for additional data file

Genes (82): ACAD11 ACLY ACTR10 ACTR1A ACTR1B AHCY AMOT ATAD3A ATAD3B ATIC ATP1A1 BIRC6 CALR CAMK2D CAPZA1 CAPZB CEP170 CFL1 CLIP1 CSE1L DCTN1 DCTN2 DCTN3 DCTN4 DCTN5 DDX41 DNAJA1 DYNC1H1 DYNC1I2 DYNC1LI1 DYNC1LI2 GANAB GOLGA3 HSPA4 HSPE1 IQGAP1 IRS4 KHSRP KPNB1 MARK2 MDH2 MRPS27 MTHFD1 NINL PA2G4 PAFAH1B1 PEBP1 PGAM1 PGAM5 PGK1 PRKCSH PRPF19 PSMC2 PSMC3 PSMC5 PSMC6 PSMD1 PSMD11 PSMD13 PSMD2 PSMD3 PSMD6 RANBP1 RBM14 RCN2 RPL14 RPL18A RPL23A RPL27 RPL37A RPL38 RPLP2 RPS13 RUVBL1 RUVBL2 SFPQ SLC25A5 SMC4 TAGLN2 TKT TRIM27 UBR5
Column: pgen.1005574.s012.xlsx-results_chi2_all_subcomplex_NIN-gene_name
Caption: cells resulted in recruitment of the latter to the basal body and accessory centriole (**S3**)  EPD-values for EPASIS of the NINL protein complex.EPD to consensus profiles were calculated for each protein displayed. Proteins with an EPD equal or less than 0.089 were assigned to a consensus profile. DCTN: dynactin module, DCTN_cand: proteins with EPD-value in the range of DCTN, DYN: Cytoplasmic dynein 1 module, DYN_cand: proteins with EPD-value in the range of DYN, unknown: unassigned proteins.(XLSX)  Click here for additional data file

Genes (148): A2ML1 ACAD11 ACTR10 ACTR1A ACTR1B AHI1 AIFM1 ANP32A ANXA1 ARF3 ATAD3B BLTP1 BPIFA1 CA2 CALML5 CAMK2A CAMK2D CAMK2G CAP1 CAPZA1 CAPZB CCAR2 CFL1 CIITA CLIP1 CLTC CST6 DCTN1 DCTN2 DCTN3 DCTN4 DCTN5 DCTN6 DDB1 DMBT1 DNAH1 DYNC1H1 DYNC1I2 DYNC1LI1 EIF4A1 FOXK1 FUS GNPAT GSTP1 H2BC12 H2BC5 HNRNPD HSPA2 HSPE1 HTT HUWE1 IQGAP1 IQGAP3 IRS4 JCHAIN JUN KHSRP KIF11 KRT19 KRT8 LMNA LRPPRC MAP7D3 MICAL3 MIPOL1 MRPS16 MRPS17 MRPS18B MRPS22 MRPS25 MRPS26 MRPS27 MRPS34 MTPAP MYL12B MYL6 MYO5A NACA NAP1L1 NASP NINL NME1-NME2 NME2 NONO PAFAH1B1 PARK7 PCNA PGAM5 PIGR PIK3R2 PLS3 PRKDC PRPF19 PSMA1 PSMA2 PSMA6 PSMB1 PSMB5 PSMB7 PSMC1 PSMC3 PSMD11 PSMD12 RANBP1 RBBP7 RCN2 RPL11 RPL18 RPL22 RPLP2 RPRD2 RPS12 RPS15A RPS16 RPS20 RPS23 SBSN SFN SLC25A11 SLC25A3 SLC25A6 SLPI SMC2 SMC4 SPRR3 SSB TBC1D4 TDP2 TKT TPI1 TSPYL4 TTN TUBA1A TUBB2B TUBB4A TUBB4B UBA1 UBB UBC UBR5 USP7 VPS52 XPO1 XRCC5 YWHAB YWHAG YWHAH ZRANB2
Column: pgen.1005574.s011.xlsx-NINL_TAP-Proteins_identified_by_mass_spectrometry_from_tandem_affinity_proteomics_experiments_in_HEK293T_cells
Caption: DYNLRB1, DCTN1-4, and DCTN6, which is involved in minus end–directed, microtubule-associated transport (Fig 5a, **S2 Table**)  TAP-data and SILAC data.SF-TAP analysis with over-expressed N-terminally SF-TAP-tagged proteins in HEK293T cells. Shown are the number of unique identified peptides as well as the sequence coverage for each protein detected by mass spectrometry. Proteins identified in the SF-TAP analysis of empty vector control experiments were removed. SILAC analysis with over-expressed N-terminally SF-TAP-tagged proteins in HEK293T cells. Shown are the ratios and significance value for WT/SF-control experiments.(XLSX)  Click here for additional data file

Genes (49): ABRAXAS2 AHNAK2 AIFM1 AKAP8L ATAD3C BABAM1 BAG2 BRCC3 CAD CCDC88A CENPF CLEC16A CPVL DDB1 DUOX2 DYNLL1 DYNLL2 DZANK1 HSPA4L KEAP1 KRT3 KRT74 MACF1 MRTFB PGAM5 PLOD1 PLOD2 PLOD3 PPP2R1A PPP2R2A PSMA2 PSMA4 PSMA6 PSMB1 PSMB2 PSMB3 PSMB5 PTGES3 RBBP7 RECQL5 RNF41 RUVBL2 SPRR1B TUBB4B UBB USP7 USP9X USP9Y WDTC1
Column: pgen.1005574.s011.xlsx-DZANK1_TAP-Proteins_identified_by_mass_spectrometry_from_tandem_affinity_proteomics_experiments_in_HEK293T_cells

Genes (25): AMBRA1 AMOT CIZ1 CLINT1 COL1A2 DDB1 DDHD1 DIABLO DYNC1I2 DYNC2I2 DYNLL1 DYNLL2 FAM117B GPHN KHDRBS1 MORC3 MTPAP NEK9 NRF1 PPP1R12A RNF214 SHMT2 SPRR1B TLK2 XIAP
Column: pgen.1005574.s011.xlsx-DYNLL1_TAP-Proteins_identified_by_mass_spectrometry_from_tandem_affinity_proteomics_experiments_in_HEK293T_cells

Genes (75): AGGF1 AMBRA1 AMOT AMOTL1 ATMIN BACH1 BAX BLTP3B BORA C10orf88 CDADC1 CIZ1 CLINT1 COBLL1 CTTNBP2NL DAXX DCAF7 DDA1 DDB1 DDHD1 DIABLO DYNC1H1 DYNC1I2 DYNC2I1 DYNC2I2 DYNLL1 DYNLL2 DYRK1A EML3 FAM117A FAM117B FBXO30 GLCCI1 GPHN GPRIN1 H2BC12 HMBOX1 HMMR IFFO1 KANK3 KRTAP3-1 MORC3 MTPAP NAP1L1 NEK9 NRF1 OPTN PABPC1 PDIA6 PPP1CB PPP1R12A PXN RELCH RNF214 RSPH3 SACK1D SBSN SCML1 SECISBP2L SHMT2 SKP1 SPRR1B SPTBN2 THAP10 TLK1 TLK2 TP53BP1 TTN TUBB4B TXNDC5 UTRN WWC1 XIAP YWHAG ZMYM4
Column: pgen.1005574.s011.xlsx-DYNLL2-Proteins_identified_by_mass_spectrometry_from_tandem_affinity_proteomics_experiments_in_HEK293T_cells

Genes (34): ACTR10 ACTR1A ALYREF ANK3 ASB2 ATP1A1 BAG2 CAPZA1 CAPZB DCTN1 DCTN2 DCTN3 DCTN4 DCTN6 DNAH6 DYNC1H1 DYNLL1 EMD H2BC12 HECTD4 HSPA13 PSMA4 PSMB7 RUVBL1 SBSN SLC1A3 SLC25A3 SLC25A6 SLC9C1 SPRR1B SPRR2G TTN TUBB4A TUBB4B
Column: pgen.1005574.s011.xlsx-DCTN1-Proteins_identified_by_mass_spectrometry_from_tandem_affinity_proteomics_experiments_in_HEK293T_cells

Genes (20): ACTR10 ACTR1A ACTR1B ARL6IP5 BSG CAPZA1 CAPZA2 CAPZB CPVL DCTN1 DCTN2 DCTN3 DCTN4 DCTN5 DCTN6 PGAM5 RBM26 TUBA1C VDAC2 VTI1B
Column: pgen.1005574.s011.xlsx-DCTN2-Proteins_identified_by_mass_spectrometry_from_tandem_affinity_proteomics_experiments_in_HEK293T_cells

Genes (50): ACAD11 ACTR10 ACTR1A ACTR1B ANP32B BAG2 CALM1 CALM2 CALM3 CAPZA1 CAPZA2 CAPZB CLIP1 DCTN1 DCTN2 DCTN3 DCTN4 DCTN6 DYNC1H1 DYNC1I2 DYNC1LI1 DYNC1LI2 DYNC2H1 DYNLRB1 ELOB FOXK1 GRPEL1 HOMER3 HSPA4 HUWE1 LACRT LCN1 LTBP1 LTF LYZ MRPS34 NCAPD3 NINL NKAP PAFAH1B1 PASK PHB1 PIGR PIP PRP4K PRR4 RACK1 SLC25A11 TBC1D4 UQCRH
Column: pgen.1005574.s011.xlsx-NINL_SILAC-Proteins_identified_by_mass_spectrometry_from_SILAC_proteomics_experiments_in_HEK293T_cells

Genes (79): ABRAXAS2 AKAP8L ARMC8 BABAM1 BABAM2 BRCC3 CASP14 CLEC16A CORO1B CPVL CS CSNK1E CSNK2A2 CSTA DDB1 DNAJA1 DNAJA2 DNAJB11 DYNLL1 DYNLL2 DZANK1 ECH1 ELP1 ELP3 EMD GID4 GID8 GTF3C1 GTF3C2 HADHA HADHB HAX1 HNRNPH1 HSP90AA1 HSP90AB1 HSPA1A HSPA1B HSPA4L HSPA5 HSPA6 HSPA8 HSPA9 HSPH1 MAEA MRPL17 NUDCD3 PGAM5 PLOD1 PLOD3 POLDIP2 POLR2C POLR2J PPP2CA PPP2R1A PPP2R2A PPP4C PPP6C PSMG1 PTGES3 RANBP9 RBX1 RCN2 RMND5A RNF41 RNMT S100A8 S100A9 SKP1 SLC25A5 SSBP1 STUB1 SUGT1 TCAF1 USP47 USP7 USP9X VBP1 WDR26 YPEL5
Column: pgen.1005574.s011.xlsx-DZANK1SILAC-Proteins_identified_by_mass_spectrometry_from_SILAC_proteomics_experiments_in_HEK293T_cells

Paper: PMC4617706
